Source: Rummagene, which extracts columns of genes from supplementary tables. Genes are given as human symbols even where the study used another organism, and not in the table's order.

Genes (6): DUSP1, FKBP5, PDK4, RGS2, SGK1, STAT5A
Column: 13058_2020_1278_MOESM1_ESM.docx-0-Target_genes
Caption: the signal obtained with chromatin input. Primer sequences are indicated in the Additional file **1**  Additional file 1. : List of the primers used for RT-PCR experiments

Paper: PMC7238515
